Paper: PMC6383348
Gene lists read by software from the paper's tables and supplementary files (Rummagene). Names were converted to human gene symbols, whatever the organism studied; row order is not kept.

Column: JAPTR-10-20.nxml--Code
Caption: The physical appearance results are shown in **Table 2**  The entrapment efficiency percentage, particle size, Polydispersity Index, and physical appearance of fluconazole in different proniosomal gelsF1F2F3F4F5F6F7F8F9
Genes (7): ATP5PF, F2, F3, F5, F7, F8, F9
